Paper: PMC3496117
Gene lists read by software from the paper's tables and supplementary files (Rummagene). Names were converted to human gene symbols, whatever the organism studied; row order is not kept.

Column: bcr3083.nxml--Gene
Caption: the expression of networks of genes related to TNF-α signaling (Figure 8 and Table **2**)  Tumor-necrosis factor α (TNFα)- and nuclear factor (NF)-κB-related genes associated with the acquisition of docetaxel resistance in MCF-7 breast tumor cells, MDA-MB-231 breast tumor cells, and A2780 ovarian carcinoma cellsChanges in the expression of TNFα- or NF-κB-related genes in MCF-7TXT10 cells relative to MCF-7CC10 cellsTNFTNFSF10TNFRSF19TNFRSF14TNFSF13BIRC3TLR2TRIM38TNFRSF6BTRAF3IP2Changes in the expression of TNFα- or NF-κB-related genes in A2780DXL cells relative to A2780 cells (MTD)TNFRSF11BCARD14IRAK4TLR1TLR6RFFLSMPD3SOX9Changes in the expression of TNFα- or NF-κB-related genes in docetaxel-resistant MB-231 cells relative to A2780 cellsCASTBCL10RPS6KA3MAP2K5MKNK2TNFRSF10BFADDCRADDTRAF1MKNK1
Genes (28): CARD14 SOX9 TNFRSF10B TNFSF10 TNF MKNK2 IRAK4 RFFL TRAF1 MAP2K5 MKNK1 TNFSF13 TNFRSF19 CRADD TLR2 TRIM38 FADD TNFRSF14 RPS6KA3 TLR6 TLR1 SMPD3 TRAF3IP2 TNFRSF6B BCL10 BIRC3 CAST TNFRSF11B
